Gene lists read by software from the paper's tables and supplementary files (Rummagene). Names were converted to human gene symbols, whatever the organism studied; row order is not kept.

Genes (6): FTO, IGF2BP2, IGF2BP3, METTL14, METTL3, YTHDF1
Column: 40164_2022_Article_357.nxml--m
Caption: CSCs. The role and mechanism of m6A regulators in EC are summarized in Fig. **3**  The role and mechanism of m6A regulators in ECPHLPP2; mTORC2CAV-1FENDRRIRS1PEG10SOX2HOXB13IGF1R

Genes (5): HOXB13, IGF1R, IRS1, PEG10, SOX2
Column: 40164_2022_Article_357.nxml--Genes_RNAs
Caption: CSCs. The role and mechanism of m6A regulators in EC are summarized in Fig. **3**  The role and mechanism of m6A regulators in ECPHLPP2; mTORC2CAV-1FENDRRIRS1PEG10SOX2HOXB13IGF1R

Paper: PMC9652818
